Paper: PMC3554755
Source: Rummagene, which extracts columns of genes from supplementary tables. Genes are given as human symbols even where the study used another organism, and not in the table's order.

Column: pone.0054048.s002.doc-0-Unnamed_0
Caption: p = 0.0726, as compared to patients whose tumors had low PIK3CA mRNA levels (**Table S2**)  Univariate analysis of mRNA level correlation with DFS and OS for each biomarker of the IGFR pathway. Cutoffs at 50th percentile unless otherwise indicated.(DOC)  Click here for additional data file
Genes (6): PIK3R1, MAPK9, PIK3CA, SOCS2, MAP2K1, IGFBP3

Column: pone.0054048.s002.doc-1-Unnamed_0
Genes (6): IGF1R, PIK3R1, IGFBP3, SOCS2, MAPK9, MAP2K1
